Paper: PMC4948955
Source: Rummagene, which extracts columns of genes from supplementary tables. Genes are given as human symbols even where the study used another organism, and not in the table's order.

Column: ijo-49-03-0903.nxml--Unnamed_3
Caption: A1 (ANXA1) (Fig. 1B). The details of protein identification from LC-MS/MS are shown in **Table II**  Summary of significant altered proteins in primary osteosarcoma cells identified by LC-MS/MSGeneKSRPERP29PRDX3TAGLNPDIA3ACTBANXA1
Genes (7): ACTB ANXA1 ERP29 KHSRP PDIA3 PRDX3 TAGLN
